Paper: PMC12121176
Gene lists read by software from the paper's tables and supplementary files (Rummagene). Names were converted to human gene symbols, whatever the organism studied; row order is not kept.

Column: 12931_2025_3276_MOESM1_ESM.docx-2-Marker_genes
Genes (40): FOSB SFTPC DUSP2 PNRC1 FOS ATP5MF ZFP36 HSPA1A ALDOA HSP90AA1 BTG1 DUSP1 ATP5MJ GZMB CD69 SPON2 ATP5F1E KLF2 DNAJB1 CEBPB PRF1 SOCS1 FGFBP2 JUN S100A9 HSPA1B MAFF EGR1 S100A8 PTGDS FCGR3A ATP5MC2 RACK1 ELOB ZFP36L2 ATP5MK RGCC ATP5MG PLAC8 ATP5ME
